Source: Rummagene, which extracts columns of genes from supplementary tables. Genes are given as human symbols even where the study used another organism, and not in the table's order.

Genes (5): AP1M2 PARP1 POLD3 PGCKA1 SH3RF2
Column: 41416_2023_Article_2295.pdf-4-Unnamed_2

Paper: PMC10307892
